Source: Rummagene, which extracts columns of genes from supplementary tables. Genes are given as human symbols even where the study used another organism, and not in the table's order.

Genes (5): ARR3, BEST1, CRX, RCVRN, RHO
Column: jciinsight-10-186338-s090.pdf-4-CRX

Genes (6): ARR3, BEST1, CRX, NRL, RCVRN, RHO
Column: jciinsight-10-186338-s090.pdf-9-Gene; jciinsight-10-186338-s091.xlsx-Fig3A-C-target

Paper: PMC12288960
